Paper: PMC7921702
Gene lists read by software from the paper's tables and supplementary files (Rummagene). Names were converted to human gene symbols, whatever the organism studied; row order is not kept.

Column: fonc-10-566183.nxml--Variables
Caption: and CDCA8, were independent of other clinical characteristics for overall survival in HCC ( **Table 1**)  Cox regression analysis of CDCAs methylation groups and clinical characteristics of patients in the LIHC datasetHR (95%) CIAge (>61/<=61)Gender (Male/Female)Stage (I/II)Stage (I/IIIA)CDCA1CDCA2CDCA3CDCA4CDCA5CDCA6CDCA7CDCA8
Genes (8): CBX2, CDCA2, CDCA3, CDCA4, CDCA5, CDCA7, CDCA8, NUF2
